Source: Rummagene, which extracts columns of genes from supplementary tables. Genes are given as human symbols even where the study used another organism, and not in the table's order.

Genes (730): TMF1, SIRPG, PLBD2, GYG1, CHMP4A, PKM, MTMR4, SSR3, COL7A1, IRGQ, ADAM19, TUBA4A, MFAP3, GALNT6, FRK, MICA, TMEM200A, CDV3, MITD1, HSP90B1, FAM3C, STX7, TRAF1, CHST14, RPL31, RNASET2, ATP2C1, ESD, GGH, CD74, GCSAM, ABCC4, HLA-DMB, TRAF3, PRDX1, GHR, ENO1, RAB1A, CD300A, SARAF, CD69, BSG, IFITM1, SCAMP3, AIFM1, M6PR, TIMP1, SLK, MEMO1, HSPA2, MAP1LC3B, BLMH, NDFIP2, IFNGR1, ESYT1, VDAC2, TNFRSF10A, CNNM4, SLC25A5, SH3BGRL, COL1A1, EPDR1, DCBLD1, SERINC1, APOD, CMC2, GABARAPL2, APLP2, TSPAN31, CD55, IL1R2, AK2, ADAM10, CPOX, CD47, TMEM222, CAPZA1, HSPH1, SND1, TOLLIP, PDCD6IP, PLIN3, HLA-DOA, GLG1, SLC1A5, TRPV2, ETFA, UQCR11, CNNM3, CARM1, GRINA, ABCA12, SIRPB1, ITPA, GBA1, VTI1B, CTDSP2, TPP1, HSPD1, SNX29, COX8A, SLC12A2, PGAM4, DNAJA2, IGSF3, WWP2, HLA-F, GAPDH, YWHAB, POLR2H, ADGRE5, MARCKS, TTYH2, CD81, SMPD1, FNBP1, IFNGR2, ACVR1, IL18R1, CD44, AAAS, C5orf15, ARSA, ITCH, CXCR4, CRK, SLC4A7, NPEPPS, TMED10, ARRDC3, NDUFB6, NOTCH2, HLA-C, PSAT1, ATP5F1B, PLSCR3, IFI30, FRRS1, TPP2, FLOT2, ATP11C, SLAMF6, PIK3IP1, CALCOCO1, COMT, MAN2A1, LRIG2, GSTP1, SUB1, SCARB1, C1orf198, DNAJC5, FSCN1, DYNLL1, GANAB, HSPA13, SDCBP, COPG1, VPS26C, RPL4, UGP2, C3, STEAP3, SLC3A2, SLC16A3, CLPB, PLCG1, ATP5MJ, NDUFB5, WDR82, HNRNPU, ETF1, PPIH, VAPB, SLC8B1, CD53, LAMP3, NRROS, TCP1, GORASP2, LNPEP, TSN, SPTBN1, HGS, TMEM248, PDE12, VLDLR, IMPA1, RCN1, PRMT5, CCT7, THY1, CPD, ATP5PF, LAT2, NEK9, UQCC6, OAS2, IL27RA, MAN2B1, VPS35, ATP6V0D1, HBA2, VDAC1, SEC61G, WWC1, TMEM87A, TMED7, ECE1, NBR1, HLA-E, NDUFAF4, ADAM8, TMEM273, BST2, RER1, ATP5MK, FAM162A, RNF13, PSMD7, HDLBP, NEDD4L, TFG, SORL1, PTPRF, GK5, ALDOC, FLNB, NSF, LY75, COX7C, F11R, ANXA2, COPB1, FAM171B, B4GALT1, RPL6, EFTUD2, HSPA8, PCBP2, APEH, TFRC, STX12, PTGES3, DYNLL2, SEMA6D, ATRN, PPIA, EMC7, ERAP1, ATIC, HBB, MYH9, LDLR, CHMP2A, NAPA, ENY2, COX5A, COX6A1, UGCG, COX6C, PEBP1, LSS, CD48, LEPROTL1, RAB7A, TNIP1, CLSTN3, APP, BCAP31, ATXN3, TWF2, GDI2, TM7SF3, ARPC1B, AARS1, SLC12A6, COXFA4, WRAP73, IL4R, SLC38A1, NUCB1, ATP1A1, PSMA3, PGK1, COX7A2L, RUVBL1, CTSS, CHI3L1, TAGLN2, FCER2, HSPA4, LEPROT, WWP1, LSM14A, NIBAN1, PLOD1, MVD, LAPTM5, SLC7A5, ACTN2, LBR, SYT11, ATP6V1G1, USP5, XTBD1, CPLANE1, AASDHPPT, IGSF8, MBOAT7, NSMAF, KRT9, DYNC1H1, H2AC14, EEF1A1, SOD1, HFE, ASNS, HM13, FYN, CMTM6, HYOU1, FTH1, CD63, PLXNB2, PPP3CB, EIF4H, SEC61B, NRCAM, PFN1, CD4, CDC50A, GM2A, GRAP2, ACLY, MTHFD1, JUP, SSR1, TEP1, ASCC1, FLNA, SEMA7A, TMC6, SERPINE1, TUBA1A, ABCA3, VAMP8, CNR2, PLD3, ATP6V0A2, NCSTN, ST13, ST6GAL1, VCP, PLSCR1, PDIA3, ALDOA, SLC5A6, KHNYN, B3GAT3, RAB11FIP1, NECTIN1, KRT1, EXOSC5, TNFRSF8, LRRC8C, SFT2D1, GPI, IVNS1ABP, STOML3, TMSB10, DSG2, ELOVL5, GIMAP6, SEC22A, MYDGF, RAB5B, SDF4, CANX, VMA21, USP14, APOB, ENO2, CTSD, ARL6IP5, NIPSNAP1, ITGA4, NOMO1, ACTB, PARP1, CTSA, RAB6A, CPA4, TENM3, NAPSA, TMEM106C, SEC23IP, NME1, NID1, IL21R, SMPD3, HIP1, ZFYVE1, LAIR1, GOLGA2, LDHB, PPP5C, HSD17B4, SRGN, NFX1, PCBP1, SNX19, NHLRC3, ILF3, TM9SF2, HEXA, CMIP, PIK3R4, ANXA6, MT-ATP6, G6PC3, TMED2, STOML2, CAMK4, MANBA, CLSTN1, CLTC, RPS10, RPS13, STC2, ILDR1, CD22, H4C1, FARSA, MMP9, THEM6, MTX1, MBLAC2, TAX1BP1, YIF1B, ICAM3, GNB1, MS4A1, SEMA4D, LMAN2, ATF6, PSD4, SLC2A6, FURIN, GLA, PCM1, TPD52, RPS17, MIA2, DIPK2A, SLC23A2, SLC16A1, COL1A2, XYLB, NPC2, B2M, ELOVL1, ATP5MG, BID, RAP1B, N4BP1, PSAP, PRRT3, EPHA3, G6PD, FAS, FKBP5, PAM, ZMPSTE24, TTC13, IGF2R, MICB, RPN2, SLC9A1, SLC19A1, GPR15, SKIC8, STAM, ATP6AP2, HVCN1, IL2RG, CD58, PSMD8, GNAS, CANT1, IL10RB, PTER, NEO1, ICAM1, RAB6C, ITGAL, PTPN23, SLAMF1, CALR, CALCOCO2, ATP2A1, MGAT5, LY9, LAMTOR5, SH2B3, NDUFB3, SCAMP2, ABCD4, PSMD10, PGAM1, LAMP1, SYNGR2, HSD17B10, RO60, GARS1, RPS29, MERTK, SPINT1, SPAG9, TMEM109, VIM, NEU1, CNDP2, VCAM1, LIPA, ABHD17B, FLOT1, PHB2, GINM1, CC2D1A, CCR7, CCPG1, CCT3, HNRNPA1, TRAF6, POTEM, GALNT7, UBA52, CLTCL1, FASN, GALNT1, LAIR2, RAB33B, PTPRC, SNX1, JAK1, EIF2B1, DCP1A, COG8, GRK2, SLC71A2, CYBRD1, PLCG2, LY6E, HLA-A, ROBO1, IL4I1, HIGD2A, MYADM, WDR1, NCAPD2, PARK7, CLEC17A, IL6ST, PPT1, HADHA, MVB12A, ADGRA3, ZDHHC5, ATP4A, B3GNT2, AGPAT3, GJC1, RAB5C, LRIG1, ATP5ME, ADAMDEC1, RPL10A, SLC35F6, ATP5MC2, TEX264, RPL30, GOLIM4, HSPA1B, RB1CC1, NDUFB1, TLR1, TUBB, NDUFS3, ATP13A3, TTC1, DUT, IL32, NDFIP1, MAN1B1, JAG1, RAB2A, OST4, ATP5PB, CD320, UBQLN2, MCAM, EPG5, SPCS2, ICAM2, CORO7, STX6, ATP5PO, STIP1, XPO1, VAMP2, CSNK1D, TKT, RPL38, COX7B, PTBP1, CASTOR1, NCALD, SLC43A3, PHF23, TMEM43, RAB5A, TGOLN2, SLC2A3, VPS37A, FCGR2C, H2BC4, PSEN1, HLA-DRB1, ATP6AP1, SLC39A10, EZR, GALNT10, PITPNB, PRRC2C, KEAP1, MAN2B2, TUBB2B, EEF2, MAP4, ITGA5, HSPA5, MIF, LAMC1, B4GALT4, HCLS1, SLC31A1, YWHAE, PIK3C2A, SNW1, LIPH, SNX17, UXS1, CDC42SE2, RAN, GOT1, SPATA2L, COX7A2, TM9SF4, HLA-DMA, SYNCRIP, ATP2A2, KIAA0319L, HLA-DOB, PARP4, PLD1, TBK1, NFKB1, RSRC2, PLAU, SERBP1, CREG1, FERMT3, SMIM20, KREMEN2, FABP5, MFF, PRNP, MCOLN2, GDI1, CIAO1, AZI2, ETFB, PSME2, RPS19, UBA1, CTSC, TNFAIP3, NAPG, LGMN, CD40, SCPEP1, S100A4, HLA-B, PPP2R1A, ADA, HLA-DRA, DOK1, NEDD4, CD7, PLEKHB2, DDR2, H2AC1, XPNPEP1, NDUFV3, EFCAB14, GLT8D1, AKAP11, PAGE5, SLC2A1, TMEM179B, BTLA, TLN1, YWHAQ, ZFYVE9, STAM2, LRPPRC, VOPP1, SLIT1, DSC2, SUSD3, PGM2, ADAM22, CNTN1, TMEM165, ATP11B, IFI35, NUDC, ACTA1, TRAF2
Column: mmc6.xlsx-Sheet1-Gene_Names
Caption: Supplemental Table S2

Genes (483): TMEM273, TCP1, CMIP, FCER2, SRGN, IL4R, SNW1, ATP2A2, CAMK4, EPDR1, WDR1, CD58, ADAMDEC1, NDFIP1, LAMC1, RNF13, IL6ST, MTHFD1, ALDOA, NDUFB6, CORO7, NEO1, SLC4A7, FASN, TLN1, G6PC3, B4GALT1, TMEM200A, PGM2, SPINT1, MCAM, TRAF2, MARCKS, CD4, ZFYVE1, HSP90B1, COMT, WRAP73, DNAJA2, EIF4H, NRROS, LY9, SIRPB1, VPS37A, DIPK2A, TMEM106C, HLA-DRB1, PDE12, MVD, SYNGR2, HSPA4, F11R, IL18R1, TNIP1, MBOAT7, PTPN23, LRPPRC, TIMP1, MS4A1, ESD, PTPRC, SCAMP3, PSEN1, SCPEP1, CC2D1A, TGOLN2, LAIR2, TWF2, TMEM222, APP, MIF, LNPEP, APEH, CHI3L1, TRPV2, GK5, ATP11B, GOLIM4, EZR, KHNYN, TNFAIP3, RAB11FIP1, DSG2, CALCOCO2, ATP2C1, CD44, B4GALT4, GAPDH, HGS, EFCAB14, ZMPSTE24, SDF4, PTBP1, RAB5B, CD81, IRGQ, CREG1, MCOLN2, ATIC, GPI, TBK1, MYDGF, GNB1, USP14, VMA21, KREMEN2, HIP1, ZDHHC5, CXCR4, IFNGR1, ATRN, GNAS, G6PD, ADGRE5, NDUFB1, PLIN3, NFX1, TAGLN2, PSAP, PRMT5, FAM3C, COX5A, ANXA2, STX6, NRCAM, AZI2, PPIH, PCBP2, CDC42SE2, ACTA1, MICB, LMAN2, AIFM1, IFITM1, HLA-F, HSPA5, FAS, LAPTM5, LAMP3, CTSA, SLIT1, PLXNB2, CD22, CD55, WWP2, ATP13A3, PAM, LDHB, ROBO1, RPS19, BST2, FYN, IL1R2, CLTC, MAN2B1, IL4I1, YWHAE, TUBB2B, OAS2, RUVBL1, TMED2, ST13, IGSF8, HADHA, PSMD10, YWHAQ, ACTB, ST6GAL1, SMPD1, SERPINE1, RAB6A, COPB1, RPL6, MEMO1, MTMR4, CD53, AKAP11, CNNM4, SLC2A1, SCARB1, RPS13, CHMP4A, FLOT2, NUCB1, CLSTN1, ERAP1, LAT2, ATP2A1, GINM1, ATP6V0A2, CCPG1, VCAM1, ATP6V1G1, TRAF1, FKBP5, RPS29, TNFRSF8, IGF2R, SLAMF1, YIF1B, ITGAL, ITGA5, UBQLN2, CIAO1, HLA-DOB, AAAS, STEAP3, EEF2, IFI30, HSPA1B, PIK3IP1, PAGE5, FLOT1, TMEM179B, HDLBP, DOK1, RPL38, UBA52, SLC39A10, ADAM10, PPT1, GM2A, ICAM1, LAMP1, VAPB, LIPH, FERMT3, VTI1B, GRAP2, NAPSA, YWHAB, ANXA6, PCM1, N4BP1, TEX264, VAMP8, CALCOCO1, HSPH1, PLCG1, SLC38A1, GORASP2, FTH1, MFAP3, TOLLIP, HSD17B10, COL1A1, SH3BGRL, H4C1, NEK9, TTC1, ARPC1B, TFRC, NDFIP2, COG8, GALNT1, DDR2, PLSCR3, LSS, TTC13, PGK1, SEMA7A, SLC31A1, SOD1, B3GNT2, SIRPG, GHR, PSMA3, HLA-B, B3GAT3, OST4, ENO1, ARL6IP5, RAP1B, ACTN2, THEM6, PLAU, PIK3R4, FABP5, ENY2, RNASET2, HBA2, PLEKHB2, SLC9A1, CD47, TTYH2, IL10RB, MTX1, UBA1, GABARAPL2, LAIR1, NEU1, NEDD4, BID, CMC2, SLAMF6, TRAF6, ASCC1, CASTOR1, S100A4, NDUFB3, ITGA4, KEAP1, HLA-DOA, H2AC1, SUSD3, RAB33B, GBA1, MYADM, HSPD1, PKM, SLC2A3, PDIA3, FAM171B, ATP1A1, THY1, LY6E, EEF1A1, SLC3A2, NECTIN1, ATP6AP2, CTSS, KRT9, NID1, DNAJC5, SEMA6D, GARS1, HLA-DRA, PTGES3, IFI35, STAM2, TAX1BP1, MGAT5, SMIM20, PPP2R1A, HSPA2, SPAG9, RER1, RAN, M6PR, NBR1, HLA-E, PLOD1, GANAB, NME1, ADAM22, HBB, CD74, TUBA4A, JAG1, IVNS1ABP, TSN, TENM3, ITPA, NIBAN1, XPNPEP1, APLP2, LRIG2, CD63, C5orf15, NFKB1, ATP6AP1, CTSC, LIPA, VDAC2, PDCD6IP, SLC5A6, GLA, HLA-A, IFNGR2, GGH, GLG1, IL21R, IMPA1, NHLRC3, SORL1, NDUFAF4, SLC12A2, GSTP1, PPIA, CCR7, PLD3, ACLY, PARP1, SLC12A6, EPG5, ICAM3, PSMD8, CD7, CALR, UGCG, NOMO1, CNDP2, LEPROT, HYOU1, NOTCH2, BCAP31, CLTCL1, TMF1, DUT, MANBA, GDI2, CANX, ACVR1, HSPA8, ALDOC, CLEC17A, PSMD7, NEDD4L, HNRNPU, SKIC8, CD320, EPHA3, MFF, LGMN, PRRT3, MMP9, ZFYVE9, ICAM2, LY75, TMEM87A, CTSD, B2M, GALNT6, SLC19A1, TUBB, KIAA0319L, MITD1, CLSTN3, GALNT7, SERINC1, GALNT10, HVCN1, CARM1, RAB7A, IL2RG, ADAM8, CHST14, SERBP1, MAP1LC3B, SEMA4D, MVB12A, SEC22A, PITPNB, DYNLL2, HLA-C, AARS1, CD48, ADGRA3, ATF6, ARSA, PLBD2, HFE, IL27RA, PFN1, CNNM3, DSC2, APOD, APOB, PGAM1, JUP, VIM, NCSTN, TPP1, TRAF3, CPOX, GLT8D1, CPA4, GPR15, FLNA, FSCN1, FCGR2C, DYNLL1, TNFRSF10A, LRRC8C, SH2B3, C1orf198, EMC7, SDCBP, COL1A2, PSME2, LDLR, GIMAP6, CPD
Column: mmc7.xlsx-Supp_Table_3-Gene_Names
Caption: Supplemental Table S3

Paper: PMC10329146
